Source: Rummagene, which extracts columns of genes from supplementary tables. Genes are given as human symbols even where the study used another organism, and not in the table's order.

Genes (975): A1CF AACS AARS1 ABCA3 ABCC8 ABCE1 ABHD16A ABL1 ACAP3 ACBD6 ACP1 ACSL3 ACTL6A ACTR2 ACVR1C ADA2 ADAMTS2 ADCY2 ADGRL1 ADIPOR2 ADRA2A AGO1 AIG1 AKAP11 AKR1A1 AKT2 AKT3 ALDH9A1 ALG13 ALG5 ALKBH5 AMPD2 ANAPC15 ANKRD11 ANKRD17 ANKRD40 ANXA4 ANXA5 AP2A1 AP2B1 APEX1 APOB ARCN1 ARF4 ARFGAP3 ARGLU1 ARHGEF1 ARL2BP ARL4D ARL6IP5 ARMC10 ARMCX3 ARPC1B ARSI ASIC4 ASPHD1 ATAD1 ATOSA ATOX1 ATP2A2 ATP2B1 ATP2C1 ATP5F1B ATP5F1C ATP5F1D ATP5PB ATP6V0E1 ATP6V1A ATP6V1E1 ATP6V1F ATP6V1G1 ATP6V1H ATRAID ATRNL1 ATXN2 ATXN7L3 ATXN7L3B AUTS2 B3GAT1 BAG1 BAK1 BASP1 BBLN BCAR1 BCCIP BCOR BEX1 BEX4 BEX5 BLCAP BLOC1S2 BLTP3A BLZF1 BMPR1A BRD3 BRSK1 BSG BTBD1 BTBD2 BTF3L4 BTG1 C11orf71 C15orf61 C19orf53 C21orf58 C2orf68 C4orf33 CACFD1 CACNA1C CADM1 CADM3 CALB2 CALM3 CAMLG CAMSAP2 CANX CAPN2 CAPZA1 CAPZA2 CARS2 CBS CC2D1B CCDC120 CCDC47 CCM2 CCNC CCNI CCNY CCPG1 CCT3 CCT6A CD164 CD24 CD47 CD68 CD81 CD99 CDC123 CDC42BPB CDC50A CDCP1 CDH22 CDHR2 CDK16 CDKN1C CDS2 CEBPB CEBPG CERCAM CFL2 CHCHD2 CHD3 CHGA CHMP2A CHMP3 CHMP4B CHP1 CHRNA3 CHST9 CHURC1 CLASRP CLCN3 CLK1 CLN5 CLN8 CLTA CNIH1 CNPPD1 CNTN1 COL18A1 COL4A5 COL6A2 COMMD7 COPA COPB2 COPG2 COPZ1 COX20 COX4I1 COX7A2 COX7A2L COX8A CPD CPNE1 CPNE3 CPQ CREBZF CREG1 CRMP1 CSDE1 CSNK1A1 CSNK2A2 CST3 CSTB CSTF2T CTSA CTSL CTXN1 CUL3 CUL4B CUX1 CXCL16 CYP51A1 CYRIB DAG1 DARS1 DBNL DCAF10 DCAF7 DCAKD DCDC1 DCP1A DCTN2 DDRGK1 DDX1 DDX6 DENND2A DEXI DGKQ DHCR24 DHDDS DHRS2 DHRS7 DIP2C DISP3 DKK3 DLD DMAC2L DNAJA2 DNAJB11 DNAJB9 DNAJC4 DNASE2 DNMT3A DNTTIP2 DPH3 DPP6 DPP7 DPY30 DSTN DYNLRB1 EDEM1 EEF1A2 EEF2 EFNB1 EGLN1 EIF2A EIF3D EIF3E EIF3J EIF3M EIF4A1 EIF4E EIF4EBP2 EIF4H EIF5 ELF4 ELOC ELOVL5 EMC10 EMC4 ENO1 ENPP2 ENPP4 ENTPD4 ENY2 EPN1 EPS8L2 EPS8L3 ERAP1 ERO1A EVA1B EVI5L EVL FAAP20 FAM168B FAM193B FAM222A FAM3C FBXW5 FDFT1 FFAR1 FGD4 FKBP1B FLYWCH2 FMR1 FNBP4 FNDC3A FNIP2 FNTA FOCAD FURIN FXR1 FYCO1 GAA GAB2 GALNT1 GALNT11 GALNT13 GAP43 GAS2L3 GATD1 GCA GCC1 GCG GCLM GCNT3 GFPT1 GIPR GLIS3 GMDS GMPR GNAI2 GNB1 GNB2 GNG12 GNG2 GNG4 GNL3 GNS GOLGA5 GOLGA8B GOLM1 GOLM2 GOSR1 GPBAR1 GPC1 GPD1 GPKOW GPR107 GPR68 GRIA3 GSE1 GSK3A GSTA4 GSTM3 GTF2H5 GUCD1 GUCY2C H2AJ HABP4 HBS1L HCN2 HDAC5 HDDC2 HDLBP HEATR5B HERC2 HERPUD1 HEXA HEXB HEXIM1 HIGD1A HIPK3 HM13 HMGCL HMGN3 HNF4A HNRNPA2B1 HNRNPDL HNRNPK HNRNPUL1 HOOK1 HPRT1 HPSE HSBP1 HSD17B10 HSPA13 HSPA1B HSPA4 HSPA5 HSPA9 HSPD1 HTATSF1 HYOU1 ICMT IDH1 IDI1 IER2 IFI6 IFIT5 IFNAR1 IFT57 IGF1R IGF2R IGFBP5 IGSF1 IL10RB ILK IMPACT IMPDH2 INO80D INSM1 INSR INTS1 INTS11 INTS3 IRAK1 IRGQ ISG15 ISOC1 ISYNA1 ITGA3 IWS1 JUNB JUND KATNAL1 KCNMA1 KDELR2 KIAA1191 KIAA2013 KIF3C KLC1 KLF10 KLHDC3 KLHL15 KLHL2 KLHL36 KPNA1 KPNA6 KRAS KRT7 LAMP1 LAMP3 LETMD1 LIN7A LIPA LMAN1 LMO2 LRATD2 LRP10 LRP5 LRPPRC LTA4H LTBP3 M6PR MACF1 MACO1 MAF MAFB MAGED2 MALSU1 MANF MANSC1 MAP1LC3A MAP2K1 MAP2K2 MAP2K6 MAP3K10 MAP3K12 MAP6 MAPK1IP1L MAPK4 MAPKAP1 MARCHF8 MARCKS MARCKSL1 MAST3 MBD3 MCF2L MCL1 MCRIP1 MCTS1 MDH2 ME2 MED25 MED8 MEGF8 MEST MET METTL9 MEX3D MGAT4A MIA3 MIB2 MICOS10 MINDY2 MLLT6 MLST8 MLXIPL MOCS2 MORF4L1 MSRA MT-CO1 MT-CO2 MT-CO3 MT-ND2 MT-ND4 MTA1 MTMR6 MUC13 MVB12A MVD MYBBP1A MYDGF MYEF2 MYG1 MYL6B MYO16 MYO1C MYO5B MYO9B N4BP1 NAA15 NAV3 NBEA NBN NCKAP5L NCOA4 NCOR2 NDUFA1 NDUFA10 NDUFA11 NDUFB11 NDUFB3 NDUFB5 NDUFB9 NECAB3 NECTIN1 NEFL NEO1 NEU1 NEURL1 NFE2L2 NFKBIL1 NFKBIZ NHERF1 NHERF2 NHP2 NIBAN2 NKX2-2 NKX6-1 NME1 NME2 NME3 NME4 NMT1 NOL11 NOL7 NONO NOP53 NOVA2 NPDC1 NR3C1 NRXN1 NSMF NUCB2 NUMBL NUS1 OAZ2 OLA1 OPA1 ORMDL1 OS9 OTUD5 OXA1L P3H1 PABPC4 PACSIN3 PAM PANK3 PARM1 PBX1 PBXIP1 PCBD1 PCBP2 PCDHA4 PCGF3 PCMT1 PCSK2 PCYOX1 PCYT2 PDCD4 PDHB PDIA6 PET100 PFN2 PGD PGRMC2 PHF1 PHKA2 PHKB PI4KA PIGP PILRB PIM2 PINK1 PIP4P2 PITPNM1 PITRM1 PKN1 PLCB4 PLCXD1 PLEKHF2 PLXDC2 PLXNA2 PLXNA3 PLXNC1 PMAIP1 PNPLA7 PNRC1 POLR1D POLR2B POMGNT1 PPDPF PPFIBP2 PPP1CB PPP1CC PPP1R9A PPP1R9B PPP2CA PPP2R2A PPP2R5B PPP3CB PPP4R3A PPP6C PPP6R2 PPT1 PRDX6 PREPL PRKACA PRKACB PRKCA PRKCSH PRKDC PRKRA PRPF39 PRPF40A PRPS1 PRPSAP2 PRSS22 PSD3 PSKH1 PSMA2 PSMB10 PSMB2 PSMC2 PSMD11 PSME1 PSME4 PSMF1 PTDSS1 PTMS PTPN3 RAB11FIP1 RAB1A RAB26 RAB3IL1 RAB5A RAD21 RAD51D RALA RALGPS1 RAP1GAP2 RAP2C RASGEF1B RBFOX2 RBL2 RBM23 RBM3 RBM6 RBM7 RBMX RBP1 RCN1 RELL1 RETREG3 REXO2 RFX5 RFX6 RGL2 RGS2 RHOA RIMBP2 RIMS2 RIPK1 RLIM RNASE4 RNF114 RNF128 RNF187 RNF2 RNF43 ROCK1 RPN2 RPP25 RRBP1 RTN3 RTN4RL1 RUSF1 S100A11 SAFB2 SAMM50 SAP30L SART1 SCCPDH SCFD1 SCG3 SCGN SCOC SCYL1 SDC3 SDC4 SDK1 SDK2 SDR39U1 SEC22B SEC61A1 SEC63 SEL1L SELENOF SELENOI SELENOK SEMA4B SEMA5A SEMA6A SENP6 SEPHS2 SEPTIN5 SERBP1 SERF2 SERPINB9 SERPINI1 SESN2 SETD5 SEZ6L SF3B3 SF3B5 SFT2D2 SGCD SGSM2 SGTA SH3BGRL SH3GL2 SH3YL1 SHC2 SIL1 SIPA1L3 SKI SLBP SLC17A5 SLC25A1 SLC25A11 SLC25A14 SLC25A23 SLC25A4 SLC2A1 SLC2A11 SLC30A7 SLC30A8 SLC30A9 SLC33A1 SLC35F5 SLC36A4 SLC37A4 SLC38A2 SLC38A3 SLC39A10 SLC39A14 SLC39A9 SLC43A3 SLC9D1 SLU7 SMAD2 SMAD3 SMAD5 SMARCA5 SMARCAD1 SMIM7 SMPD1 SNRPB2 SNRPE SNU13 SNX2 SOAT1 SOD2 SORBS2 SORL1 SPATA13 SPATC1L SPCS1 SPINT1 SPTBN1 SRF SRI SRP19 SRP54 SRP72 SRP9 SRPRB SRSF5 SSR1 SSR3 SST SSU72 SSX2IP ST3GAL3 STARD5 STAT6 STC2 STK39 STK40 STRAP STT3A STX10 STX17 STX1A STX3 SURF4 SWI5 SYT13 SYT16 SYT4 SYTL1 TAF7 TAF9 TAOK1 TBL1X TCEAL5 TCEAL8 TCEAL9 TCN2 TDP2 TECPR1 TFRC TGOLN2 THAP5 TIAL1 TIGD5 TIMM13 TIMM17A TIMM8B TM2D3 TM7SF2 TM9SF4 TMED1 TMED4 TMED9 TMEM109 TMEM126B TMEM128 TMEM132A TMEM14A TMEM178B TMEM179B TMEM181 TMEM183A TMEM184C TMEM219 TMEM230 TMEM35B TMEM37 TMEM50A TMEM59 TMEM63C TMEM97 TMEM9B TMPRSS6 TMSB10 TMUB1 TNFRSF1A TNIK TNKS2 TNR TOMM6 TOMM70 TOP1MT TP53INP2 TPD52L2 TPGS1 TRAF7 TRAPPC1 TRAPPC4 TRIM41 TRIM9 TRIP12 TRIQK TRIR TRMT10C TRO TSC2 TSHZ2 TSNAX TSPAN13 TSPAN17 TSPAN7 TTC39A TTC5 TTYH3 TUBA1B TUBA4A TUBB2B TUBB3 TUBGCP2 TUSC2 TUSC3 TUT4 TXLNA TXNDC5 TXNL1 UBA2 UBB UBC UBE2G1 UBE2V1 UBE3A UBE4B UBL3 UBP1 UBXN1 UBXN6 UCK1 UCP2 UFC1 UGDH UNC13A UNC13B UNC5A UNC80 UQCR10 UQCR11 UQCRC2 UQCRFS1 USF2 USH1C USO1 USP34 USP9X VAMP2 VAMP7 VAMP8 VARS1 VIRMA VLDLR VMA21 VMP1 VPS39 VPS54 VPS72 VWA5B2 WBP4 WDFY1 WDR24 WDR83OS WIPI2 WNK1 WSB1 WSB2 WSCD2 WWC3 XAB2 XPNPEP1 XRN1 YBX1 YIPF4 YPEL3 YWHAQ ZBTB10 ZBTB20 ZBTB33 ZBTB46 ZC3H15 ZC3H4 ZFHX3 ZFR ZMPSTE24 ZMYND11 ZNF146 ZNF260 ZNF428 ZNF639 ZNF652 ZNF655 ZNF783 ZNF791
Column: media-5.xlsx-Sheet1-Table_listing_log2_Fold_Change_FC_for_unique_β_cell_DEGs_depicted_in_Fig_3g_heatmap

Genes (134): ABCD3 ABHD12 ACACA ACTG1 AGAP1 APLP2 ARL1 ATP5F1B ATP5ME ATP6AP2 ATP6V1A BAG1 BCAS4 BMI1 BUD31 C1GALT1C1 CAMTA1 CCDC117 CCDC124 CD63 CDV3 CGN CLPX CLU CNEP1R1 COX17 CUL3 CXXC5 CYB5D2 CYSTM1 DAGLA DCTN2 DDIT3 DDN DICER1 DLG1 DPH3 DUSP10 DUSP6 DYNC1I2 EI24 EIF1 EIF3K EIF4G2 ERO1A EXOSC4 FAM107B FIS1 FRRS1L GINM1 GLS GNPAT GOLGA7 GP1BB GPC6 GRAMD1A GTPBP4 HACD3 HDGFL3 HDHD3 HIRA HMGN3 HSPA4L IFIT2 IGF2R INPP5A JUND KLHL2 LAMB1 LAPTM4B LBR LHPP LMBRD1 LRBA LTAP1 LTBP3 MAN2A1 MANSC1 MED10 MICOS13 MMGT1 MT-CO1 MTURN NAA20 NCKAP5L NDUFB5 NHP2 NLRC5 NUDT3 OFD1 OLFML3 PBX1 PCBP2 PCDH1 PCGF2 PCMT1 PCMTD1 PI4KA PLPP3 PLXNA2 PPIB PPP1CA PRKAR2A PSIP1 QSER1 RAB1B RBMX RNF31 RNF4 RTP4 SART1 SCLT1 SEC14L1 SEZ6 SLC29A1 SLC39A10 SLC44A2 SREBF2 SSR3 ST3GAL1 TCEAL2 TERF2IP TIMM13 TMA7 TMEM258 TMSB4X TRAP1 TRIR TSPAN13 TUBGCP6 UGCG WNT4 ZBTB4 ZNF709
Column: media-5.xlsx-Sheet1-Table_listing_log2_Fold_Change_FC_for_unique_δ_cell_DEGs_depicted_in_Fig_3h_heatmap

Genes (28): BST2 CD74 DAB2IP DNAJA3 IFIT5 KLF4 MTDH MYD88 NKIRAS2 OPTN PIM2 RBCK1 RIPK1 RNF31 SHISA5 SQSTM1 STAT1 STAT3 TFRC TICAM1 TMEM9B TNFRSF1A TNFSF10 TRIM25 TRIM5 VEGFA XIAP ZC3HAV1
Column: media-8.xlsx-Sheet1-Table_listing_log2_Fold_Change_FC_for_NFκB-associated_DEGs_following_IFNα_treatment_as_depicted_in_Fig_5a_heatmap

Genes (36): ADAR B2M BST2 CD74 DDX60 EIF2AK2 IFI44 IFI44L IFI6 IFIH1 IFIT1 IFIT2 IFIT3 IFIT5 IFITM2 IFITM3 IRF7 IRF9 ISG15 ISG20 MOV10 MX1 MX2 OAS1 OAS2 OAS3 PML RSAD2 RTP4 STAT1 STAT2 TAP1 TAP2 TRIM5 USP18 ZC3HAV1
Column: media-8.xlsx-Sheet1-Table_listing_log2_Fold_Change_FC_for_Type_I_IFN-associated_DEGs_following_IFNα_treatment_as_depicted_in_Fig_5b_heatmap

Genes (130): ANXA4 ANXA5 APIP APP ARAF ARF4 ARMC10 ATF4 ATP6V0B ATP6V0E1 ATP6V1D BAK1 BCAP31 BCL2L1 BCL6 BMF CALR CAPNS1 CASP3 CBX4 CD74 CISD2 CLIP3 CLN3 CTSA CTSB CTSD CYCS DAB2IP DDIT3 DDIT4 DDRGK1 DNAJA1 DNAJA3 DNAJC3 DNPEP DRAM2 DSG2 EIF4G2 EP300 ERBB3 FNTA FOXA1 GBA1 GRINA GRN HDAC2 HIGD1A HIPK3 HNRNPK HSP90B1 HSPA5 HSPA9 HSPD1 HTATIP2 IFI16 IFI27 IFI6 IFIT2 IFIT3 IGFBP3 KPNA1 LATS1 LGMN MAPK1 MAPK8IP3 MCL1 MDK MTDH MX1 MYD88 MYDGF MYO18A NAA15 NEUROD1 NFE2L2 OPA1 OPTN PLSCR1 PMAIP1 PML PPP3R1 PPT1 PRDX3 PSMA2 PSMA4 PSMB1 PSMB2 PSMB5 PSMC2 PSMD10 PTK2B QRICH1 RAB8A RHEB RHOB RIPK1 SC5D SERPINB9 SH3GLB1 SH3RF2 SHC1 SMAD5 SMCR8 SNX6 SQSTM1 STAT1 STAT3 STK11 SVIP TAF9 TFRC TMBIM1 TMBIM4 TMBIM6 TMEM109 TMEM14A TMEM59 TNFSF10 TP53INP1 TRIM21 TRIM24 TSC22D1 UBB UFM1 VDAC1 VEGFA VHL XIAP YWHAQ
Column: media-8.xlsx-Sheet1-Table_listing_log2_Fold_Change_FC_for_Apoptosis-associated_DEGs_following_stress_treatment_as_depicted_in_Fig_5f_heatmap

Genes (63): ACAT1 ACSL3 ATAD1 ATP5F1A ATP5F1B ATP5F1C ATP5F1E ATP5MK ATP5PB ATP5PD CISD2 CLPX COQ10B COX16 COX6C COX7A2L CYCS DLD ETFA FH HADHB HIGD1A HSPA9 HSPD1 MAOA MCL1 ME2 MICOS10 MIMS2 MPC2 MT-CO1 MT-CO2 MT-ND4 MTX2 NDUFA1 NDUFA5 NDUFA6 NDUFAB1 NDUFB11 NDUFB3 NDUFB4 NDUFB9 NDUFS1 NDUFS5 NRAS PDHB PMAIP1 PYURF SDHB SLC25A33 SLC25A5 SLC44A2 SMIM30 STMP1 TIMM17A TMEM126B TMEM14A TMEM70 TOMM5 TOMM70 UBB UQCRC2 VDAC1
Column: media-8.xlsx-Sheet1-Table_listing_log2_Fold_Change_FC_for_Mitochondria-associated_DEGs_following_CVB3_infection_as_depicted_in_Fig_6a_heatmap

Genes (13): CHGA DDIT3 GCG GUSB IFIH1 IFIT2 INS IRF1 ISG15 NKX6-1 RIGI SST TBP
Column: media-11.xlsx-Sheet1-Primer_Sequences

Genes (2065): A1CF AACS AAMP AASDHPPT ABAT ABCA2 ABCA3 ABCA7 ABHD12 ABHD16A ACACA ACADVL ACAP3 ACE ACIN1 ACLY ACO2 ACP2 ACSL3 ACTB ACTG1 ACTL6B ACTN1 ACTR1B ADA2 ADAM10 ADAM17 ADAMTS2 ADAR ADCY1 ADCY2 ADCYAP1 ADGRA3 ADGRF3 ADGRG1 ADGRL1 ADI1 ADIPOR1 ADNP ADRA2A ADSL AEBP2 AEN AGA AGAP1 AGO1 AGO2 AGPAT1 AGRN AGTRAP AHCY AHDC1 AIG1 AIP AK1 AKAP12 AKIRIN1 AKT1 AKT1S1 AKT3 ALDH2 ALKBH5 ALKBH7 ALPK3 AMACR AMIGO2 AMPD2 ANAPC11 ANAPC15 ANAPC5 ANK2 ANK3 ANKFY1 ANKH ANKRD13D ANKRD17 ANKRD40 ANKS1B ANKS6 ANO5 ANXA6 AP1G2 AP1M1 AP2A1 AP2A2 AP3B1 AP3D1 APEH APEX1 APH1A APLP1 APMAP APOBEC3F APOL2 APOL6 APPL2 APRT ARB2A ARF5 ARFGAP2 ARFGAP3 ARFGEF3 ARGLU1 ARHGAP24 ARHGAP44 ARHGDIA ARHGEF10L ARHGEF12 ARHGEF9 ARID1B ARID3A ARL10 ARL2 ARL3 ARL5B ARL6IP4 ARL6IP5 ARLN ARMC6 ARMC8 ARMCX1 ARMCX2 ARMCX3 ARMCX4 ARPC1B ARPC5L ARPP19 ARRDC3 ARSD ASB1 ASCC3 ASIC1 ASL ASPHD1 ASS1 ASTN2 ATCAY ATF4 ATG4D ATG5 ATN1 ATOX1 ATP1B1 ATP5F1B ATP5F1D ATP5F1E ATP5IF1 ATP5MC2 ATP5ME ATP5MG ATP5PB ATP6AP1 ATP6V0C ATP6V0D1 ATP6V0E1 ATP6V1B2 ATP6V1F ATP6V1H ATP7A ATP9A ATRN ATRNL1 ATXN2 ATXN7 ATXN7L3B AURKAIP1 AZI2 AZIN1 B2M B3GAT1 B4GAT1 BACC1 BAD BAG1 BAG6 BAK1 BASP1 BAX BAZ2A BAZ2B BBLN BCAM BCAR1 BCAS2 BCAT2 BCCIP BCL2L13 BCL7C BCOR BET1L BEX3 BICD2 BIRC2 BLCAP BLOC1S1 BLOC1S2 BLTP2 BLTP3A BLZF1 BMAL2 BMF BMI1 BORCS5 BPHL BRD2 BRD3 BRD3OS BRI3 BRI3BP BRPF3 BRWD3 BSG BST2 BTBD6 BTG2 BTN3A2 C12orf57 C12orf75 C14orf132 C18orf32 C19orf12 C19orf53 C1GALT1 C1GALT1C1 C1QL1 C1orf122 C21orf58 C2CD2L C2orf68 C3orf38 C3orf52 C4orf33 C5orf24 C6orf62 CA11 CACNA1C CACNA1D CACNA1H CACUL1 CADM1 CADM3 CADPS CALB2 CALCOCO2 CALD1 CALM3 CALR CAMK2N1 CAMK2N2 CAMLG CAMSAP1 CAMSAP3 CAMTA2 CAND1 CANX CAPN1 CAPN2 CAPNS1 CARHSP1 CARM1 CARS2 CASK CASP3 CASTOR2 CBLN1 CBR1 CBX5 CBX6 CC2D2A CCDC120 CCDC124 CCDC149 CCDC167 CCDC28B CCDC50 CCDC69 CCDC92 CCKBR CCNB1IP1 CCNC CCND2 CCNDBP1 CCNG1 CCNI CCNL2 CCNY CCS CCSER2 CCT2 CCT3 CCT5 CD164 CD276 CD36 CD47 CD59 CD63 CD68 CD74 CD99 CDC25B CDC34 CDC37 CDC42BPB CDC50A CDCP1 CDIPT CDK16 CDK18 CDK5RAP3 CDKN1A CDKN1C CDS2 CEACAM1 CEBPG CEBPZOS CELF2 CENPB CERK CFDP1 CFL1 CFLAR CGN CHCHD5 CHD2 CHD3 CHD4 CHD8 CHGA CHGB CHIC2 CHID1 CHLSN CHMP2A CHMP3 CHMP4B CHMP5 CHMP6 CHP1 CHPF CHPF2 CHRNB2 CHST1 CHST11 CHST8 CIAO2B CIB1 CIC CIRBP CISD1 CKB CLASRP CLCN3 CLCN4 CLCN5 CLCN7 CLDND1 CLIC4 CLINT1 CLIP2 CLIP3 CLIP4 CLMP CLN3 CLN5 CLN8 CLOCK CLPP CLPTM1 CLSTN2 CLTA CLTB CMPK2 CMTM4 CMTM6 CMTR1 CMTR2 CNBP CNDP2 CNGA4 CNIH1 CNIH2 CNNM2 CNNM3 CNOT9 CNP CNTN1 CNTNAP2 COA4 COA6 COA8 COBL COL27A1 COL4A5 COL5A2 COL6A1 COMMD6 COMMD9 COMTD1 COPB1 COPG2 COPZ1 COQ10B COQ8B CORO1B CORO7 COX17 COX20 COX7A2 COX7A2L COX8A CPE CPEB2 CPEB4 CPNE1 CPQ CRADD CREB1 CREB3L2 CREBL2 CRMP1 CRTC3 CSDE1 CSNK1A1 CSNK1D CSNK1E CSNK2A2 CST3 CSTF2T CTBP2 CTDNEP1 CTNNBIP1 CTNND2 CTSA CTSB CTSL CTXN1 CUL3 CUL4B CUL7 CXCL14 CXXC4 CXXC5 CXorf38 CYB5D2 CYB5R3 CYBC1 CYFIP1 CYP51A1 CYSTM1 CYTH1 CYTH2 DAB2IP DACH1 DACH2 DAG1 DAGLA DAP3 DBN1 DBNL DCAF10 DCAF5 DCAF6 DCAF7 DCAKD DCDC1 DCP1A DCTN1 DCTN2 DCTN3 DCTN4 DCX DDAH2 DDB1 DDIT3 DDOST DDR1 DDX1 DDX24 DDX39A DDX46 DDX49 DDX5 DDX60 DDX60L DEAF1 DECR1 DEDD DEGS1 DENND2A DENR DFFA DGUOK DHCR24 DHDDS DHRS2 DHRS7 DHX36 DHX8 DICER1 DIP2C DIPK2A DISP3 DLG1 DLG4 DLG5 DLGAP4 DMAP1 DMTN DNAJA1 DNAJB1 DNAJC11 DNAJC4 DNAJC6 DNAJC7 DNASE1L1 DNASE2 DNPEP DNPH1 DOCK1 DOCK6 DOK4 DPH5 DPH7 DPY19L1 DPYSL2 DRAP1 DSG2 DSP DSTN DTD1 DTX3L DUSP16 DUSP18 DVL1 DVL3 DYNC1H1 DYNC1I1 DYNC2I1 DYNLRB1 DYNLT1 DYRK4 DZIP3 ECE1 EDEM1 EDIL3 EEF1A2 EEF1B2 EEF1G EEF2 EEIG1 EFCAB14 EFHC1 EFHD2 EFNB1 EFR3A EGLN1 EHMT1 EI24 EID1 EIF2AK1 EIF2AK2 EIF3A EIF3B EIF3F EIF3H EIF3J EIF3K EIF3L EIF4A2 EIF4B EIF4E3 EIF4EBP2 EIF4G2 EIF4G3 EIF4H ELAC2 ELAPOR1 ELAVL3 ELF1 ELF2 ELF4 ELFN2 ELK4 ELMO1 EMB EMC1 EMC10 EMC7 EML2 EML6 ENO1 ENO2 ENOPH1 ENPP2 ENSA ENTPD4 ENTPD6 ENY2 EPB41L1 EPB41L3 EPCAM EPN1 EPS8L2 EPSTI1 ERAP1 ERBB3 ERC1 ERICH3 ERLEC1 ERO1A ERP44 ERRFI1 ESD ESYT2 ETFB ETV6 EVA1B EVI5L EVL EXT1 F10 FAAP20 FAF2 FAM120AOS FAM171A2 FAM174A FAM177A1 FAM20B FAM20C FAM219B FAM222A FAM234B FAM32A FAM3A FAM50A FAM89B FAR1 FARP1 FASN FASTK FASTKD2 FAXDC2 FBL FBRSL1 FBXL15 FBXL16 FBXL19 FBXL3 FBXO25 FBXO46 FBXO9 FBXW5 FBXW8 FDFT1 FDPS FEM1B FGD1 FGFR1 FIBP FIS1 FKBP1B FKBP8 FLNB FLOT2 FLYWCH2 FMO5 FMR1 FNBP1 FNDC3A FNIP2 FOCAD FOXA1 FOXA2 FOXP1 FOXP4 FRA10AC1 FSTL5 FTH1 FUBP3 FUCA2 FURIN FUS FXR1 FXYD6 FYCO1 G6PD GABARAP GABBR1 GABRB3 GADD45GIP1 GALNT11 GALNT13 GALT GAMT GAP43 GARS1 GAS2L3 GATAD2A GATAD2B GATD1 GC GCC1 GCG GCHFR GCK GCNT1 GCNT2 GDF11 GDI1 GGA1 GLG1 GLRX5 GMDS GNAQ GNAZ GNB1 GNB2 GNG12 GNG4 GNL3L GNPTG GNS GOLGA2 GOLGA3 GOLM1 GOLM2 GOLPH3L GOSR1 GOSR2 GOT2 GP1BB GPAA1 GPBAR1 GPBP1 GPC1 GPC3 GPD1 GPI GPR107 GPR137 GPR180 GPR27 GPX4 GRAMD1A GRHPR GRIA3 GRIK3 GRINA GRN GSDMD GSE1 GSPT2 GTPBP1 GTPBP2 GTPBP6 GUCD1 GUK1 GYG2 H1-0 H2AJ H2BC21 H3-3A HABP4 HADHA HAGH HAGHL HAX1 HBP1 HBS1L HCFC1R1 HCN2 HDAC1 HDAC5 HDAC6 HDGF HDGFL3 HDLBP HEATR5B HECTD4 HELZ2 HEPACAM2 HERC2 HERC5 HERC6 HERPUD1 HEXA HEXB HEXD HINT1 HIPK2 HIPK3 HIRA HM13 HMGCL HMGCR HNRNPA0 HNRNPA3 HNRNPH2 HNRNPU HNRNPUL1 HOPX HPS3 HRAS HS6ST1 HS6ST2 HS6ST3 HSBP1 HSD17B10 HSD17B14 HSH2D HSP90AB1 HSP90B1 HSPA1B HSPA2 HSPA5 HSPA8 HSPD1 HSPE1 HTATIP2 HTATSF1 HTRA1 HUWE1 HYI IDH1 IDH2 IDS IFI16 IFI27 IFI30 IFI35 IFI44 IFI44L IFI6 IFIH1 IFIT1 IFIT2 IFIT3 IFIT5 IFITM3 IFNAR1 IFT20 IFT57 IGBP1 IGF1R IGF2R IGFBP2 IGFBP5 IGFBPL1 IGSF1 IGSF21 IGSF8 IL13RA1 IL17RC IL6ST ILF3 ILK ILRUN IMPDH2 INA INKA2 INO80D INO80E INPP5A INPPL1 INSM1 INSR INSYN1 INTS1 INTS3 IP6K1 IQSEC1 IRAK1 IRF2BPL IRF6 IRF9 IRGQ IRS2 ISCU ISG15 ISG20 ISOC2 IST1 ITFG1 ITGA3 ITGA6 ITGA7 ITGAV ITM2B ITM2C IWS1 JAZF1 JUNB JUND KALRN KAT2B KATNAL1 KAZN KCMF1 KCNC3 KCNH2 KCNH6 KCNK16 KCNMA1 KCNS3 KCTD12 KCTD13 KDELR2 KDM2A KDM3B KDM5A KDM5B KDM6A KDM6B KIAA0586 KIAA1191 KIAA1217 KIF1A KIF3A KIF3B KIF3C KIF5A KIF5C KIFC2 KLC2 KLF10 KLHDC10 KLHDC3 KLHL2 KLHL36 KMT2E KPNA5 KRABD2 KRCC1 KRT18 KRT222 KSR2 LAMP1 LAMP2 LAMTOR1 LAMTOR4 LAP3 LAPTM4A LARP1 LARP4B LASP1 LATS1 LDOC1 LEMD2 LEPROTL1 LGALS3BP LGALS8 LGMN LIMA1 LIMCH1 LIMD1 LIMK1 LIPA LLGL2 LMO2 LMO4 LNPEP LNPK LONRF2 LPCAT1 LRATD2 LRBA LRCH1 LRCH2 LRFN3 LRIG3 LRP1 LRP10 LRP11 LRP1B LRP3 LRP5 LRP6 LRRC10B LRRC41 LRRC4B LRRN2 LSM14A LSM4 LTA4H LTAP1 LTBP3 LUC7L LY6E LYZ M6PR MACF1 MACO1 MACROD1 MACROH2A1 MAD2L1BP MAD2L2 MAGED1 MAGT1 MAL2 MALSU1 MAN2B1 MANEAL MANF MANSC1 MAP1B MAP1LC3A MAP2 MAP2K2 MAP2K6 MAP3K12 MAP3K15 MAP3K4 MAP3K9 MAP4 MAP4K4 MAP6 MAP7 MAP7D1 MAPK13 MAPK3 MAPK6 MAPK8IP1 MAPK8IP2 MAPKAP1 MAPKAPK2 MAPRE3 MARCHF4 MARCHF8 MARCKS MARCKSL1 MAST3 MAST4 MATCAP1 MAVS MAX MBD3 MBTPS1 MBTPS2 MCF2L MCFD2 MCRIP1 MDH2 MDK MDM4 MED16 MED22 MED25 MEGF8 METRN METTL26 METTL9 MEX3D MFAP4 MFSD6 MGAT4A MGAT4B MGLL MGST2 MGST3 MIA3 MIB2 MICAL1 MICOS13 MIDN MIEN1 MIER1 MIF MLLT11 MLLT3 MLLT6 MLST8 MMP24OS MOB1B MOCS2 MORF4L2 MOV10 MPLKIP MPPE1 MPRIP MPST MROH1 MSI2 MSMO1 MSRA MT-ATP6 MT-CO1 MT-CO2 MT-CO3 MT-CYB MT-ND2 MT-ND3 MT-ND4 MT-ND4L MT-ND5 MTA1 MTCH1 MTCH2 MTCL2 MTFR1 MTFR1L MTMR3 MTOR MUC3A MVB12A MVB12B MVK MX1 MX2 MXD4 MXRA7 MYBBP1A MYD88 MYDGF MYEF2 MYG1 MYH10 MYL6 MYL6B MYO16 MYO1C MYO1D MYO5B N4BP1 N4BP2L2 NAA10 NAA38 NALF2 NAPA NAV1 NBEA NBEAL2 NBN NCK2 NCOR2 NCS1 NCSTN NDFIP1 NDN NDUFA11 NDUFA13 NDUFA2 NDUFA9 NDUFAF8 NDUFB11 NDUFB5 NDUFB6 NDUFB7 NDUFB8 NDUFC1 NDUFC2 NDUFS4 NDUFS5 NDUFS6 NDUFV1 NEBL NECAB2 NECAB3 NECAP1 NECTIN1 NECTIN2 NEDD8 NEFM NEK7 NETO1 NEURL1 NFE2L1 NFE2L2 NFIC NHERF1 NIBAN2 NICOL1 NIN NIPA1 NIPSNAP3A NKX2-2 NLGN2 NLRC5 NME2 NME3 NME4 NMI NMNAT2 NMT1 NNT NONO NOP53 NOP56 NOVA2 NPDC1 NPEPPS NR1D2 NR3C1 NR4A3 NRDC NREP NRG1 NRSN2 NRXN1 NSA2 NSD1 NSF NSL1 NSMF NT5C3A NT5DC2 NUB1 NUCB2 NUCLEOLIN NUDC NUDT14 NUDT16L1 NUDT3 NUFIP2 NUTF2 NYAP1 NYNRIN OAS1 OAS2 OAS3 OAZ1 OAZ2 OCLN ODC1 OGDH OGFR OLFM1 ONECUT2 OPTN ORAI2 ORMDL2 ORMDL3 OTUD3 OXA1L OXCT1 P2RX4 P4HTM PABPC4 PACS2 PAF1 PAGR1 PALM2AKAP2 PAM16 PAPOLA PAPSS2 PARK7 PARM1 PARP1 PARP10 PARP12 PARP14 PARP9 PARVA PATL1 PBDC1 PBX1 PBX2 PBXIP1 PCBD1 PCBP4 PCDHA4 PCED1A PCGF2 PCGF5 PCLO PCM1 PCNT PCNX1 PCSK1 PCSK1N PCSK2 PCSK7 PCYOX1 PDHX PDIA3 PDIA6 PDXK PDXP PDZD8 PEA15 PEDS1 PEG10 PEMT PEPD PERP PES1 PEX2 PFDN5 PFKM PFN2 PGD PGLS PGPEP1 PGRMC2 PHB1 PHF1 PHF11 PHF2 PHKA2 PHKB PHLDB3 PHPT1 PI4KA PI4KB PIK3AP1 PIK3R2 PIM2 PIN1 PINK1 PIR PITPNM1 PITPNM2 PITRM1 PKD1 PKIG PKM PKN1 PLA1A PLA2G12A PLAAT4 PLAC8 PLAGL1 PLCB4 PLCG1 PLCXD1 PLD5 PLEC PLEKHA3 PLEKHA6 PLEKHF2 PLEKHG6 PLEKHJ1 PLIN3 PLP2 PLPP3 PLPPR2 PLSCR1 PLSCR3 PLXDC2 PLXNA2 PLXNB2 PLXNC1 PLXND1 PML PMM1 PMVK PNMA1 PNPLA6 PNPLA7 PNPT1 PNRC1 POLD2 POLD4 POLR1D POLR2B POLR2I POLR2L POMGNT1 POR PPDPF PPIB PPIC PPID PPL PPM1K PPP1CA PPP1R10 PPP1R15B PPP1R16A PPP1R1A PPP1R7 PPP2CA PPP2R2A PPP2R2C PPP2R3B PPP2R5B PPP3CB PPP5C PPP6R1 PPT1 PRDM4 PRDX2 PRDX4 PRDX5 PRDX6 PRKACA PRKAR2A PRKCSH PRKD2 PRKDC PRMT1 PRMT6 PRP4K PRPF18 PRPF39 PRPF6 PRPF8 PRR12 PRR14L PRR36 PRR7 PRRC2A PRRC2C PRRG2 PRSS12 PRUNE2 PRXL2A PSD PSD3 PSEN1 PSKH1 PSMA3 PSMA4 PSMB1 PSMB10 PSMB5 PSMB8 PSMB9 PSMC2 PSMD11 PSMD3 PSMD4 PSMD7 PSME1 PSME4 PSMF1 PSMG1 PTBP1 PTBP3 PTGES2 PTK2B PTMS PTOV1 PTPA PTPRF PTPRN PTPRN2 PTPRS PTPRT PTTG1IP PWWP3A PXDN PXN QARS1 QDPR QKI QPCT QPRT QSER1 R3HCC1 R3HDM2 RAB11A RAB11B RAB11FIP4 RAB13 RAB15 RAB18 RAB1A RAB1B RAB22A RAB26 RAB3B RAB3C RAB3D RAB3GAP1 RAB4A RAB5A RAB6B RAB8A RABAC1 RABGAP1L RABGGTB RABL6 RACK1 RAD23A RAI2 RALGDS RALYL RAP1GAP2 RAP2C RAPGEF1 RAPGEF2 RASGEF1B RAVER1 RBBP6 RBCK1 RBM22 RBM3 RBM4 RBM6 RBM7 RBP1 RBX1 RC3H2 RCAN2 RCN1 REC8 REEP1 REEP2 REEP5 RELL1 REPS1 RETREG1 RETREG2 RETREG3 REXO2 RFX3 RFX5 RGL2 RGMA RGS2 RGS4 RHEB RHOA RHOC RHOD RIC1 RIGI RIMKLB RIMS2 RIPK1 RLIM RNASE4 RNF11 RNF114 RNF13 RNF130 RNF187 RNF19B RNF208 RNF213 RNF31 RNF4 RNF43 RNH1 RRAGB RSAD2 RSRP1 RTL5 RTL8C RTN2 RTN3 RUNDC3A RUSC1 S100A11 S100A6 SAFB SAFB2 SAMD9 SAMHD1 SAMM50 SARM1 SAT1 SAT2 SBF1 SC5D SCAF1 SCAMP2 SCAMP5 SCAND1 SCAP SCARB2 SCD SCG2 SCG3 SCLT1 SCN9A SCP2 SCRIB SDC3 SDC4 SDF4 SDHAF1 SDHB SDK1 SDK2 SDR39U1 SEC11A SEC11C SEC14L1 SEC16A SEC24C SEC24D SEC62 SECISBP2 SELENOF SELENOH SELENOK SEMA5A SEPTIN8 SERBP1 SERF2 SERINC1 SERINC2 SERINC5 SERP1 SERPINA10 SERPINF2 SERPING1 SERPINI1 SESN2 SESTD1 SETBP1 SETX SEZ6 SEZ6L SFPQ SGCD SGPP2 SGSM2 SGSM3 SH3BGRL SH3BGRL3 SH3GLB1 SH3GLB2 SH3KBP1 SHANK2 SHARPIN SHC1 SHC2 SHFL SHISA5 SHTN1 SIAH1 SIK2 SIL1 SIN3A SIPA1L3 SLC12A7 SLC18A1 SLC22A17 SLC25A14 SLC25A16 SLC25A22 SLC25A28 SLC25A3 SLC25A39 SLC25A44 SLC25A6 SLC26A11 SLC29A4 SLC2A1 SLC2A11 SLC2A13 SLC30A1 SLC30A9 SLC35A4 SLC35B1 SLC35F5 SLC37A4 SLC38A3 SLC39A14 SLC3A2 SLC41A3 SLC43A3 SLC44A1 SLC4A8 SLC50A1 SLC75A1 SLC7A2 SLC7A5 SLC8A1 SLC9A7 SLC9D1 SLFN5 SLITRK1 SLU7 SMAD3 SMAD4 SMAD5 SMARCA5 SMARCB1 SMARCD1 SMCHD1 SMDT1 SMG5 SMIM15 SMIM32 SMIM7 SMPD1 SMPD4 SND1 SNF8 SNRK SNRNP200 SNRNP27 SNRNP70 SNRPB2 SNRPN SNX12 SNX2 SNX6 SOAT1 SOD2 SORL1 SOS2 SOX12 SP100 SP110 SP140L SP3 SPATA13 SPATC1L SPATS2L SPECC1L SPEN SPG11 SPHK2 SPNS1 SPPL2A SPSB3 SPTAN1 SPTBN1 SPTBN2 SQSTM1 SRF SRM SRP54 SRP9 SRPRA SRSF9 SS18L1 SSNA1 SSRP1 SSTR1 SSU72 ST13 ST6GAL1 ST6GALNAC6 STARD10 STAT1 STAT2 STAT3 STIM1 STK25 STMN1 STMN2 STRAP STRBP STT3B STUB1 STX10 STX12 STX17 SUMF2 SUMO2 SUN1 SUN2 SVBP SWI5 SYAP1 SYNJ2BP SYNRG SYT13 SYT4 SYT5 SYT7 SYTL1 TACC2 TADA3 TAF10 TAF11 TAF7 TAGLN3 TALDO1 TANK TAOK2 TAP1 TAP2 TAPBP TAX1BP3 TBC1D14 TBC1D16 TBC1D9B TBCB TBCC TBK1 TBL1X TBL1XR1 TCEAL2 TCEAL4 TCEAL8 TCF25 TCF3 TDRD7 TDRP TEAD1 TENM1 TENM3 TENT5A TERF2IP TGFBR1 TGOLN2 THOC5 TICAM1 TIGD5 TIMCC TIMM10 TIMM13 TIMM17B TIMP2 TLCD3A TLE5 TLK1 TLN1 TM2D3 TM7SF2 TM9SF1 TM9SF3 TM9SF4 TMA7 TMBIM1 TMED7 TMEM109 TMEM120A TMEM126B TMEM134 TMEM140 TMEM141 TMEM144 TMEM14A TMEM160 TMEM164 TMEM175 TMEM176A TMEM179B TMEM181 TMEM190 TMEM245 TMEM25 TMEM259 TMEM35B TMEM50A TMEM59 TMEM62 TMEM63C TMEM74B TMEM87A TMEM8B TMEM9 TMEM9B TMOD2 TMPRSS6 TMSB10 TMSB4X TMX1 TNFRSF1A TNFSF10 TNR TOB1 TOM1L2 TOMM20 TOMM34 TOMM6 TOMM7 TOR1A TOR1B TOX3 TP53 TP53BP1 TP53INP2 TPGS1 TPRG1L TRAF7 TRAFD1 TRAK1 TRAM1 TRANK1 TRAPPC4 TRAPPC5 TRAPPC9 TRIM14 TRIM2 TRIM21 TRIM25 TRIM26 TRIM46 TRIM5 TRIM56 TRIM9 TRIP12 TRIQK TRIR TRNP1 TRO TRRAP TSC2 TSC22D1 TSHZ2 TSHZ3 TSPAN13 TSPAN3 TSPYL1 TSR3 TTC3 TTR TTYH3 TUBA4A TUBB2B TUBGCP2 TUSC1 TUT4 TUT7 TXNDC11 TXNDC12 TXNDC5 TXNIP TXNL1 TXNL4A TXNRD1 UBA1 UBA52 UBA6 UBA7 UBC UBE2D3 UBE2E2 UBE2I UBE2J2 UBE2L6 UBE2Q2 UBE2QL1 UBE2R2 UBE2V1 UBE4B UBL3 UBL7 UBR2 UBR4 UBTF UBXN1 UBXN11 UBXN2A UBXN6 UCHL1 UCK1 UCP2 UFC1 UFM1 UGDH UHMK1 UIMC1 ULK1 UNC119 UNC13A UNC13B UNC80 UNC93B1 UQCRB URI1 URM1 USF2 USH1C USP10 USP12 USP18 USP22 USP25 USP33 USP34 USP9X UTP23 UVSSA UXT VAC14 VAMP2 VAMP3 VAMP8 VAPB VARS1 VASP VAT1 VCF2 VCPIP1 VDAC2 VEGFB VEZF1 VIL1 VIM VLDLR VMA22 VPS13A VPS26B VPS26C VPS28 VPS36 VPS39 VPS52 VPS53 VPS54 VTN VWA1 VWA5A VWA5B2 VWA8 WASF3 WASHC4 WASL WBP1 WBP4 WDFY1 WDFY3 WDR13 WDR37 WDR45B WDR59 WDR6 WDR82 WIPI1 WNK1 WNK3 WSB1 WSB2 WWC3 XAB2 XAF1 XIAP XKR7 XPNPEP1 XRN1 YBX1 YEATS2 YIPF3 YPEL5 YTHDF3 YWHAE YWHAZ YY1 YY1AP1 ZBTB1 ZBTB20 ZBTB33 ZBTB4 ZBTB46 ZBTB48 ZC3H7B ZC3HAV1 ZCCHC2 ZDHHC1 ZDHHC14 ZFTA ZFYVE27 ZMAT3 ZMYM3 ZMYND11 ZNF146 ZNF219 ZNF24 ZNF260 ZNF274 ZNF358 ZNF410 ZNF423 ZNF428 ZNF467 ZNF512 ZNF580 ZNF618 ZNF644 ZNF687 ZNF706 ZNFX1 ZNHIT1 ZNRF2 ZSCAN18
Column: media-13.xlsx-Sheet1-MDA5_946T_-_Ctrl_vs_IFNa_24_h

Genes (382): ABHD16A ACD ACTB ACTG1 ACTR1A ACVR1B ADA2 AEBP2 AHCYL2 AKAP11 AKAP8 AMPD2 ANKRD40 ANKS1B ANKS6 AP1B1 APH1A APOL6 AQR ARAF AREL1 ARF1 ARHGEF12 ARID1B ARPP19 ASS1 ATP11A ATP5F1E ATP5MC2 ATP5ME ATP6V0E1 ATP6V1G1 ATP6V1H BASP1 BBC3 BCAR1 BCOR BEX1 BEX2 BEX3 BHLHE41 BKGD BLTP2 BMPR2 BRD4 C12orf57 C19orf53 C22orf42 C2orf68 CALM1 CALM3 CAMK1D CAMK2N1 CANX CAPRIN2 CARHSP1 CBX6 CCDC14 CCDC50 CD24 CD59 CD68 CD81 CD99 CDC5L CFL1 CHD4 CHD7 CHKA CHMP1B CIC CIRBP CLTA CNGA3 CNPY3 COG1 COG4 COL4A5 COMMD7 COPA CRKL CSNK2A2 CSTB CUEDC1 CYB5B CYB5R3 CYC1 CYSTM1 DBI DCAF10 DCAKD DDB1 DECR1 DENND4B DERL1 DGUOK DHCR7 DHRS7 DIP2C DNAJC11 DNAJC5 DUSP3 EBP EIF2B4 EIF3B EIF4B ELOF1 EMC7 ENSA EPCAM EPHX1 EPM2AIP1 EPN1 ERICH3 ERO1A F10 FAAH2 FADS2 FAM20C FAM241B FBRSL1 FBXO9 FDFT1 FKBP15 FLYWCH2 FMC1 FNIP2 FNTA FXR2 GAD2 GCH1 GNAI2 GNAZ GNG12 GPBAR1 GRSF1 GTF2A2 GUCD1 H1-10 H2AJ HAPSTR1 HEPACAM2 HEXA HEXB HLTF HMGCR HNRNPDL HS2ST1 HTATSF1 HUWE1 IDI1 IFRD1 INA INTS10 IRF3 IRF6 ISCU ITCH ITM2B JAZF1 JUN KANSL1 KCNC3 KDELR1 KPNB1 KRT18 LAMTOR2 LARP1 LATS1 LCOR LENG8 LMO2 LRP10 LRP11 LRRC41 LY6H MAFB MAGED1 MAGED2 MAML1 MAML3 MANF MAP2K2 MAP7 MAPK8IP2 MARCHF9 MCF2L MCOLN3 MDH2 MED25 MEF2A MFAP2 MFAP4 MIDN MKLN1 MLLT3 MMP24OS MOB1B MSL1 MSMO1 MSN MT-CO1 MT-CO2 MT-CO3 MT-CYB MT-ND4L MT-ND5 MTCH2 MYH10 MYH14 NAA38 NALF1 NAXE NDUFA9 NDUFC2 NDUFS5 NEMF NHERF1 NHERF2 NIPBL NIPSNAP1 NONO NRAS NUTF2 OAZ1 OCIAD2 OGFOD3 OTUB1 OTUD5 PAN3 PARM1 PATZ1 PCDHA4 PCGF2 PCM1 PDZD8 PDZK1 PERP PFDN5 PGD PGF PGPEP1 PHC3 PHF10 PHF3 PHF6 PHLDA3 PIK3C2B PIM2 PITPNA PJA1 PKDCC PLCB4 PLD3 PLEKHF2 PLP2 PNRC1 POLR1D POLR3A POM121 POMGNT1 PPDPF PPP1R16A PRDX2 PRDX6 PRKACB PRKAR1A PRPF6 PRPSAP2 PRR12 PRRC2B PRUNE2 PSMD11 PSMF1 PTPA PTTG1IP PUM1 PYGB QDPR RAI1 RALA RAP1GAP2 RAPGEF1 RBM3 RBM6 RELCH REPS1 RERE REXO4 RIMOC1 RNASE4 RNF139 RNF167 RNF208 RNF44 ROCK1 RPTOR RTL8C RUSC1 SCARB1 SCFD1 SCG5 SCGN SCN3A SEC14L1 SERF2 SERINC1 SERPINF2 SERTAD2 SF3B5 SGSM3 SGTA SH3BGRL3 SH3GLB1 SH3GLB2 SKIC8 SLAIN2 SLC11A2 SLC25A1 SLC27A4 SLC2A13 SLC35B1 SLC3A2 SMG5 SNAP25 SNX12 SOX12 SPCS1 SRCAP SREBF2 SRP9 SSBP4 STK24 STK4 STMN1 STRN4 STX1A SUB1 SUCO SUMO3 SYMPK SYP TASOR TATDN2 TCF25 THAP11 TIGD5 TIMM17B TIMM9 TIMP1 TMEM132A TMEM33 TMEM50A TRAF3IP2 TRIP12 TRMT1L TRNP1 TSPAN7 TUSC2 TXNDC11 UBA52 UBA6 UBE2E2 UBQLN2 UFC1 UQCR10 USP33 UTP3 VASP VKORC1 WDFY3 WNK2 XBP1 YIF1A YIPF5 ZBTB46 ZBTB7B ZDHHC5 ZDHHC9 ZFAND1 ZNF384 ZNF652
Column: media-13.xlsx-Sheet1-MDA5_946T_-_Ctrl_vs_poly_I_C_24_h

Paper: PMC12776413 (part 10 of 14)
